Paper: PMC3472040
Source: Rummagene, which extracts columns of genes from supplementary tables. Genes are given as human symbols even where the study used another organism, and not in the table's order.

Column: v1.xml-Table_1-Genes
Genes (15): KCNA2, PRKCB, DNAJC5, DRD2, OLFM1, PPP1R9B, PTPRD, ST3GAL5, TRIM2, CDK16, NFIC, ATXN1, NGEF, NRXN1, RTN4RL1
